Paper: PMC9502688
Source: Rummagene, which extracts columns of genes from supplementary tables. Genes are given as human symbols even where the study used another organism, and not in the table's order.

Column: pharmaceuticals-15-01126.nxml--Classification
Genes (14): SLCO1C1, ABCC3, SLCO2B1, ABCC4, SLCO4C1, SLC22A8, ABCB11, ABCG2, SLCO1B1, SLC22A7, SLCO4A1, SLC22A5, SLC47A1, SLCO2A1
